Source: Rummagene, which extracts columns of genes from supplementary tables. Genes are given as human symbols even where the study used another organism, and not in the table's order.

Genes (16): PKP3 DSC2 EVPL DSG3 DSG2 PKP2 JUP PKP4 DSC1 PPL DSG1 DSG4 EVPLL PKP1 DSP DSC3
Column: main.nxml--Gene
Caption: by the 1000 Genomes Project were identified in the desmosomal protein genes listed in **Table I**  Desmosome protein variantsDSPDSG1DSG2DSG3DSG4DSC1DSC2DSC3JUPPKP1PKP2PKP3PKP4CSDNEVPLEVPLLPPL

Paper: PMC4649901
